Paper: PMC4337891
Gene lists read by software from the paper's tables and supplementary files (Rummagene). Names were converted to human gene symbols, whatever the organism studied; row order is not kept.

Column: v1.xml-Table_2-Gene_ID
Genes (19): FRZB, PRSS12, KCNS3, NID2, EEF1AKMT3, GPR17, KLRC2, CDH19, SLC1A1, MAGEC2, GPC3, FCRLA, PLOD2, TSPAN31, TMEM45A, COL20A1, COL11A1, PPFIBP1, HAPLN1
